Paper: PMC11347380
Gene lists read by software from the paper's tables and supplementary files (Rummagene). Names were converted to human gene symbols, whatever the organism studied; row order is not kept.

Column: 41375_2024_2340_MOESM6_ESM.xlsx-Sheet1-Table_S4_-_List_of_publicly_available_ChIP-Seq_datasets_used
Genes (10): ATF3, FOS, GATA2, IRF4, IRF8, JUNB, MAFB, RELA, RELB, SPI1
